Paper: PMC9668353
Source: Rummagene, which extracts columns of genes from supplementary tables. Genes are given as human symbols even where the study used another organism, and not in the table's order.

Column: v1.xml-Table_1-Artery_genes
Genes (10): GJA4, SEMA3G, CLDN5, CP, FAM107A, BGN, GJA5, IGFBP3, ADAMTS1, HEY1

Column: v1.xml-Table_1-Vein_genes
Genes (10): SELE, ACTN1, PKHD1L1, CPE, NR2F2, TIMP1, ACKR1, ADGRG6, CLU, TGFBR3

Column: v1.xml-Table_1-CC_genes
Genes (10): STC1, IGFBP6, ITIH5, BTNL9, VWA1, PLVAP, CA4, ADM, EDNRB, RGCC
